Source: Rummagene, which extracts columns of genes from supplementary tables. Genes are given as human symbols even where the study used another organism, and not in the table's order.

Genes (20): BAX MAPK3 BMP15 TNFAIP6 CASP3 CDK1 GAPDH BCL2 TPX2 PTX3 FAS GDF9 ARF1 MAPK1 SOD1 TP53 SIRT3 HAS2 MAP1LC3B CAT
Column: biomolecules-14-01466.nxml-Table_1-Genes

Paper: PMC11591637
